Paper: PMC10243386
Gene lists read by software from the paper's tables and supplementary files (Rummagene). Names were converted to human gene symbols, whatever the organism studied; row order is not kept.

Column: IANN_A_2218104_SM2772.xlsx-mutation-Gene
Caption: Supplemental Material  Click here for additional data file
Genes (47): AKT2, ARID1A, ARID5B, ASXL1, ATM, ATRX, AURKA, BAP1, BCORL1, CCNE1, CSMD3, EPHA5, ERBB2, ERCC2, FANCA, FBXW7, FGFR2, GNAS, KEAP1, KMT2D, KRAS, LRP1B, LYN, MET, MYC, NBN, NOTCH1, NSD1, PBRM1, PIK3CA, PIK3R1, PPP2R1A, PREX2, PRKDC, PTEN, PTPRS, RECQL4, RIT1, RNF43, RUNX1T1, SMARCA4, SOX17, SPTA1, TBX3, TERT, TP53, ZNF217

Column: IANN_A_2218104_SM2769.doc-0-ABL1
Caption: Supplemental Material  Click here for additional data file
Genes (38): ABL2, ACVR1, ACVR1B, ADGRA2, AKT1, AKT2, AKT3, ALK, ALOX12B, AMER1, ANKRD11, APC, APCDD1, AR, ARAF, ARFRP1, ARID1A, ARID1B, ARID2, ARID5B, ASXL1, ASXL2, ATF1, ATM, ATR, ATRX, AURKA, AURKB, AXIN1, AXIN2, AXL, B2M, BACH1, BAP1, BARD1, BBC3, BCL10, BCL2

Column: IANN_A_2218104_SM2769.doc-0-BCL2L1
Caption: Supplemental Material  Click here for additional data file
Genes (38): BCL2L11, BCL2L2, BCL6, BCOR, BCORL1, BCR, BLM, BMPR1A, BRAF, BRCA1, BRCA2, BRD4, BRIP1, BTG1, BTK, CALR, CARD11, CASP8, CBFB, CBL, CCND1, CCND2, CCND3, CCNE1, CD274, CD276, CD79A, CD79B, CDC73, CDH1, CDK12, CDK4, CDK6, CDK8, CDKN1A, CDKN1B, CDKN1C, CDKN2A

Column: IANN_A_2218104_SM2769.doc-0-CDKN2B
Caption: Supplemental Material  Click here for additional data file
Genes (37): CDKN2C, CEBPA, CENPA, CHD1, CHD2, CHD4, CHEK1, CHEK2, CHUK, CIC, CRBN, CREBBP, CRKL, CRLF2, CSF1R, CSF3R, CTCF, CTLA4, CTNNA1, CTNNB1, CUL3, CUL4A, CUL4B, CXCR4, CYP17A1, DAXX, DCUN1D1, DDR2, DICER1, DIS3, DNAJB1, DNMT1, DNMT3A, DNMT3B, DOT1L, E2F3, EED

Column: IANN_A_2218104_SM2769.doc-0-EGFL7
Caption: Supplemental Material  Click here for additional data file
Genes (37): ABRAXAS1, EGFR, EIF1AX, EIF4A2, EIF4E, ELOC, EMSY, EP300, EPCAM, EPHA2, EPHA3, EPHA5, EPHA7, EPHB1, ERBB2, ERBB3, ERBB4, ERCC1, ERCC2, ERCC3, ERCC4, ERCC5, ERG, ERRFI1, ESR2, EWSR1, EZH2, FANCA, FANCC, FANCD2, FANCE, FANCF, FANCG, FANCI, FANCL, FANCM, TENT5C

Column: IANN_A_2218104_SM2769.doc-0-FAS
Caption: Supplemental Material  Click here for additional data file
Genes (37): FAT1, FAT3, FBXW7, FCGR2B, FGF10, FGF12, FGF23, FGF6, FGF7, FGFR1, FGFR2, FGFR3, FOXA1, FOXL2, FRS2, FYN, GABRA6, GATA4, GATA6, GID4, GNA13, GPS2, GREM1, GRM3, GSK3B, GSTM1, GSTT1, H1-2, H2BC5, H3-3A, H3-3B, H3C1, H3C2, HDAC1, HDAC2, HDAC4, HGF

Column: IANN_A_2218104_SM2769.doc-0-HIST1H3C
Caption: Supplemental Material  Click here for additional data file
Genes (38): H3-4, H3C10, H3C11, H3C12, H3C13, H3C14, H3C4, H3C6, H3C7, H3C8, HLA-A, HNF1A, HNF1B, HOXB13, HRAS, HSD3B1, HSP90AA1, ICOSLG, ID3, IDH1, IDH2, IFNGR1, IGF1, IGF1R, IGF2, IKBKE, IKZF1, IL10, IL7R, INHA, INHBA, INPP4A, INPP4B, INSR, IRF2, IRF4, IRS1, IRS2

Column: IANN_A_2218104_SM2769.doc-0-JAK1
Caption: Supplemental Material  Click here for additional data file
Genes (36): JAK2, JAK3, JUN, KDM5A, KDM5C, KDM6A, KDR, KEAP1, KEL, KIT, KLF4, KLHL6, KMT2A, KMT2C, KMT2D, KRAS, LATS1, LATS2, LMO1, LRP1B, LYN, LZTR1, MALT1, MAP2K1, MAP2K2, MAP2K4, MAP3K1, MAP3K13, MAP3K14, MAP3K3, MAPK1, MAX, MCL1, MDM2, MDM4, MED12

Column: IANN_A_2218104_SM2769.doc-0-MEF2B
Caption: Supplemental Material  Click here for additional data file
Genes (37): MEN1, MET, MGA, MITF, MLH1, MLH3, MPL, MRE11, MSH2, MSH3, MSH6, MST1, MST1R, MTOR, MUTYH, MYC, MYCL, MYCN, MYD88, MYOD1, NBN, NCOA3, NCOR1, NEB, NEGR1, NF1, NF2, NFE2L2, NKX2-1, NKX3-1, NOTCH1, NOTCH2, NOTCH3, NOTCH4, NPM1, NR4A3, NRAS

Column: IANN_A_2218104_SM2769.doc-0-NRG1
Caption: Supplemental Material  Click here for additional data file
Genes (37): NSD1, NTHL1, NTRK1, NTRK2, NTRK3, NUP93, PAK1, PAK3, PAK5, PALB2, PARP1, PARP2, PARP3, PARP4, PAX5, PBRM1, PDCD1, PDCD1LG2, PDGFRB, PDK1, PGR, PHOX2B, PIK3C2B, PIK3C2G, PIK3C3, PIK3CA, PIK3CB, PIK3CD, PIK3CG, PIK3R1, PIK3R2, PIK3R3, PIM1, PLCG2, PLK2, PMAIP1, PRKN

Column: IANN_A_2218104_SM2769.doc-0-PMS1
Caption: Supplemental Material  Click here for additional data file
Genes (37): PMS2, PNRC1, POLD1, POLE, POM121L12, PPM1D, PPP2R1A, PPP2R2A, PPP6C, PRDM1, PREX2, PRKAR1A, PRKDC, PRSS8, PTCH1, PTEN, PTK2, PTPN11, PTPRD, PTPRS, PTPRT, QKI, RAB35, RAC1, RAD21, RAD50, RAD51, RAD51B, RAD51C, RAD51D, RAD52, RAD54L, RAF1, RANBP2, RARA, RASA1, RB1

Column: IANN_A_2218104_SM2769.doc-0-RBM10
Caption: Supplemental Material  Click here for additional data file
Genes (38): COP1, RECQL4, REL, RET, RHEB, RHOA, RICTOR, RIT1, RNF43, ROS1, RPA1, RPS6KA4, RPS6KB2, RPTOR, RUNX1, RUNX1T1, RYBP, SDHA, SDHAF2, SDHB, SDHC, SDHD, SETD2, SF3B1, SH2B3, SH2D1A, SHQ1, SLIT2, SLX4, SMAD2, SMAD3, SMAD4, SMARCA4, SMARCB1, SMARCD1, SMO, SNCAIP, SOCS1

Column: IANN_A_2218104_SM2769.doc-0-SOX2
Caption: Supplemental Material  Click here for additional data file
Genes (36): SOX10, SOX17, SOX9, SPEN, SPOP, SPTA1, SRC, SRSF2, STAG2, STAT3, STAT4, STAT5A, STAT5B, STK11, STK40, SUFU, SUZ12, SYK, TACC3, TAF1, TBX3, TCF3, TCF7L2, TERT, TET1, TET2, TGFBR1, TGFBR2, TIPARP, TMEM127, TNFAIP3, TNFRSF14, TNFSF11, TOP1, TOP2A, TP53

Column: IANN_A_2218104_SM2769.doc-0-TRAF2
Caption: Supplemental Material  Click here for additional data file
Genes (26): CCN6, TRAF7, TRRAP, TSC1, TSC2, TSHR, U2AF1, VEGFA, VEGFB, VEGFC, VHL, VTCN1, WRN, WT1, XIAP, XPO1, XRCC2, XRCC3, YAP1, YES1, ZBTB2, ZFHX3, ZNF217, ZNF703, ZNRF3, ZRSR2
